Paper: PMC8484796
Source: Rummagene, which extracts columns of genes from supplementary tables. Genes are given as human symbols even where the study used another organism, and not in the table's order.

Column: Table1.XLSX-Sheet1-Metagene
Caption: Click here for additional data file
Genes (767): SPCS3, GBP3, CCL18, TSLP, ACP5, RPL37A, CSF2, ATP5MG, CSTA, RETREG1, TMBIM6, LIME1, HDGFL2, ENTPD5, CD69, BMI1, HEY1, CD55, BIRC5, COX7A2L, OSBPL1A, F13A1, F12, LTC4S, LRRC42, CASQ1, SIRPG, ZEB2, GZMA, CD3D, KIR2DL3, ASGR1, PSAT1, EVI5, CCL3L3, LAMC1, CD101, TNFRSF17, NDUFB9, HS2ST1, PDCD6, SOX5, CHST15, C2CD4A, FABP5, B3GAT1, COL23A1, FCN1, CCL26, FZR1, GZMM, IRF1, TNFRSF11A, TOGARAM2, PGGHG, CTSD, NPL, IL10RB, CD2, HLA-E, EZH2, KIR2DS5, PLEK, CDHR1, SIGLEC5, ENPP1, KLF5, FCRL2, SDCBP, CD63, CSF3R, FUT5, CD151, KRT23, CSTB, DPP4, ACADM, ADRM1, ATP6V1A, IL23A, MOCOS, COL5A3, EMP1, RRP12, FKBP4, GAB3, CALD1, TLR8, BCL6, BCL2L1, CD27, BRIP1, MAPK7, TNFRSF6B, ADCY9, CCL3L1, RNF128, AXL, SELL, CDC25C, IGSF6, BIRC3, CD302, SLAMF9, KIF11, CD3G, NKG7, MS4A6A, MAGED1, DEPDC5, SEC14L1, DOC2B, BTN3A2, PTGER2, FADD, NTRK1, VCAM1, ITGAL, CPM, GPR18, CXCR2, KIR2DS2, NCR2, SLC35B3, MARCO, DAPP1, BST1, HIGD1A, CXCR1, MAK, ABCD1, ETS1, CLEC7A, ALCAM, P2RY10, FUCA1, HIVEP2, RETNLB, ST3GAL6, CDK5, ITGA4, INPP5F, CCNA2, RAB1A, DARS1, TREM1, SH2D6, FCGR2A, HSPA4, SLC15A3, C1GALT1C1, CLEC10A, MICB, ATP6V1B2, TPK1, CCL20, ALDH3A2, WNT5B, FCER1A, MICAL3, HDC, REPS1, GIPR, CLEC4A, HSPA6, HELLS, RARA, NEFL, NOTCH3, CD3E, CFLAR, TACSTD2, TMED2, HUNK, GLIPR1, CCNA1, FCRL3, LST1, THBD, LTK, AKT3, FRMD4A, HSPB6, CCR9, TNIP2, C3AR1, CD48, DRC2, NCAM1, FERMT3, FCGR3B, MLST8, CSE1L, LRRC32, IL1RN, CD38, PSAP, NR4A3, FCGR1A, SLC25A37, EXO1, FFAR2, UQCRB, AKNA, ALDH1A2, ANXA5, HRH1, GPRC5C, DYRK2, IL4R, IL17A, CREB3L4, CD1D, TYRO3, DDX17, ABTB1, FOXP3, SAMSN1, GNAI1, CBX6, DAPK2, HK3, GABARAP, BASP1, PORCN, IGFBP5, DUSP14, ACTN4, CLCN5, CD6, SPP1, PRSS23, ANKRD22, VNN2, GPR27, ADAMTS12, RYR1, INKA2, SIGLEC8, DGKH, IL3RA, SIGLEC1, DAXX, KRT86, L1CAM, RHOA, CTSG, UPK3A, PDE6C, CD300LB, DUSP6, CLEC1A, DACH1, IL12A, CCL1, RPS9, PLA2G4A, GRB2, PTGS1, FCGR2C, SCG2, NOS2, SIGLEC14, TFEC, LGALS1, DAB2, CD59, CSNK2A2, MRC1, GFPT2, VNN1, SETD7, ELMO2, IL34, ABHD3, TAL1, FES, CD52, SIGLEC9, RBMS3, CD300E, FCRL6, EXOSC9, BACH2, HAPLN3, TXNIP, SLC18A2, SIGLEC10, TNFRSF10C, LRP1, CSF1, FTL, APOL3, CRTC2, MGAM, TIGIT, MS4A2, RALB, SLC7A7, CD68, FGF7, CRTC3, AQP3, SIGLEC7, TRIB2, TNFSF14, FBXO30, CCDC88A, S100A4, CTSZ, CXCR6, PDE4B, FOSL1, KLRF1, MPZL1, FPR1, RGS16, GNLY, AQP9, GMPR, C1orf162, PDGFRL, ENG, CD33, CD36, TNFRSF1A, IL32, PRC1, CNR2, ZCRB1, PKM, DYNLL1, ABCA1, STAC, FCRL4, LDB3, CD300LF, GPR183, ASGR2, LAIR2, NIBAN3, CD40, DDX55, MYL6B, DOCK9, C5AR2, LILRB5, CD7, UBA52, CETN3, GATA3, CLEC5A, CAPZA1, ESCO2, ERBB3, RNF141, PILRA, CD83, DLEU7, PARVG, AHNAK, SIK1, ACTR3, FCRL5, CD53, IL5RA, FCGR3A, S100A8, CTBS, ADAM8, DNAJC12, C1QB, OFD1, SP100, ARHGAP15, GSTA4, IDH3A, TRAF3IP2, ITGA9, IL17RA, NME8, CARD8, ITGAM, CD8A, FST, HLA-DQA2, GZMK, CD19, CDC5L, MNDA, GZMH, LAMP2, AMPD2, RPS7, LIPA, SORL1, UBASH3A, CPA3, CDA, CYTH1, KDM4C, GPT2, KNTC1, GPSM3, CD209, CMKLR1, SPIB, GEMIN6, PDIA4, AMT, CNR1, CAVIN2, UPP1, SIRPA, ASB2, SELE, COL4A1, KIR3DL2, IFI16, LGMN, C1QC, ICAM2, ARHGAP25, TEX264, KRT80, CSF2RA, NRP1, BCL2, CD96, FN1, CSRP2, LCORL, ICAM3, HSD11B1, CEBPA, ITGB1, CD70, LAMP3, BCL11B, CTSS, BTNL8, ARHGAP10, CD72, EIF4A1, IGF2, TREML1, MMD, SERTAD2, EGR3, CD160, IFITM2, ATIC, RDX, RPS24, FCGR2B, CAPG, IL17RC, KIR2DL2, RUBCN, PKD2L2, FASLG, BZW2, FURIN, ZCCHC2, USP9Y, NUF2, ATP5F1B, WIPF1, MMP25, NAA16, KIR2DL1, ARL1, IL21R, VIM, AIF1, FOSB, MC5R, DLL4, B3GALT2, IL26, FGF18, F11R, RCSD1, CAMTA1, ITGB2, CFHR3, CEACAM8, CDK5R1, CLIC2, CD180, METTL21A, DHFR, MPL, DAPK1, AHSA1, YBX2, CD22, CLEC9A, UBD, CEACAM3, GLUD1, CCL4, RNASE3, PELO, IL18BP, TRAF1, NUCB2, PTGS2, DPYD, HNMT, HLA-DPB1, PTGIR, ATP10D, AKR7A3, HAL, HVCN1, XRCC6, MMP15, C1orf54, KIRREL3, RTKN2, RAB27B, RRAGD, MINPP1, KIR2DS4, P2RY14, GATM, DAB1, RAE1, CFL1, CCL23, ALDH9A1, STAB1, MICA, KANK2, CCR7, KLHL7, SIGLEC6, SIT1, EIF1, GNG7, SELP, CD79B, LMNB1, IKZF1, ALOX15, DAZAP2, CXCR4, APOBEC3A, DCAF12, PSMC4, GREM2, PIK3IP1, CDH2, FZD2, PTGES2, TREM2, CXCL1, FRAT2, C5orf15, ENC1, MYC, RNF125, TREML4, EMP3, THUMPD2, SRA1, TNFAIP2, CD200, CREB1, ZAP70, ITGB4, IL17RE, GDE1, SMAD4, FSTL1, CYRIA, DUSP2, NOL11, CREB5, KIR2DS1, AHCYL2, IRAG2, ADAM28, B3GALNT1, CCR5, GM2A, NRP2, MSRB1, ABCB1, PDCD1LG2, CDH3, AICDA, CLIC3, IARS1, SAV1, STAP1, ITIH2, CYLD, IFT80, FPR2, TRADD, LONRF3, AHCYL1, BTN2A2, CNPY4, GPR137B, OGT, KLHL21, TCL1A, CD37, MDH1, PQBP1, CTPS1, ACAP1, SNURF, C2CD4B, ISM2, SLC6A4, FLT3LG, FCAR, MARCKSL1, PTRH2, GASK1B, CCL14, PHRF1, HOXA1, CLEC17A, PTGDR2, ADA2, METRNL, CDKN3, LCK, IVNS1ABP, CLEC4C, RGS1, KLRG1, CLTB, PNOC, CDC7, SMCO4, HS3ST1, CHRM3, HLA-DPA1, IGF1, CCR2, ULBP1, TMPRSS3, NCF1, ACTG1, BBS12, CA2, SYNM, GRIN1, CD86, PROK2, CD14, MMP12, CCL5, EIF3M, TAGAP, BST2, TLR9, IL17C, ANK1, P2RX5, DLC1, XPO6, S100A12, PNPLA6, HAVCR1, GLS2, LSP1, CCT6B, FCER1G, CCL21, CYBB, TIMM13, CSF1R, RUNX2, SKAP1, RNASE2, CHST12, CD207, ADAMTS3, BLK, ELMOD3, NCOA4, TOX4, IL17F, HLA-DQA1, STEAP4, FCRL1, ADGRE1, FYN, CASP5, CASP3, NFATC2IP, CD109, GSS, GUSB, DBNL, CD84, CYP27A1, STX4, FUT4, PLAU, PDPN, ATP5F1A, RAET1E, FCRLA, COL4A4, STAT5B, CR2, ITGA2B, CD4, NFKBIA, ILDR1, IL2RB, EXOC6, SH3KBP1, LILRA5, TIPIN, HDAC9, CFP, FABP1, SLA, HLA-DMB, TRAT1, CENPF, KLRC1, KIR3DL1, MFAP3L, GPX1, AIM2, NCR1, ITK, RAB38, GPR65, MS4A1, CRYBB1, GATA2, ST8SIA4, PDCD1, TBX21, HLA-DOB, FGF2, CRTAM, ADAM12, ATM, ABAT, GPR25, CMA1, STAT5A, MAN1B1, PHLDA1, ADGRE3, PRDX1, HTR2B, CD47, CCL13, CCNB1, MBP, S100A9, SFXN3, CYP27B1, CNPY3

Column: Table3.XLSX-Sheet1-IRF2BP1
Caption: Click here for additional data file
Genes (137): SCAND1, H1-10, BOLA1, ANTKMT, RRP1, SDF2L1, JOSD2, CITED4, RPL13, DYNC2I2, TUBB4B, YIF1A, UBE2S, NAMPT, IFI44L, EMC6, NME1-NME2, ALKBH7, MRPL53, PDF, FXYD3, YDJC, LSM7, SLX9, MRPS12, NUDT16L1, MRPS26, GPX1, RBM15B, HES6, CLDN4, B3GALT6, PEX39, MIF, HIF1A, CENPB, UQCRC1, PKP3, TSSC4, S100A6, AKT1S1, H4C11, GABRE, MRPS24, TMUB1, NME3, WDR18, NDUFAF8, ADISSP, RPL29, OLR1, PCSK1N, ZNF787, ROMO1, TRIR, BAD, MZT2B, MZT2A, H2AX, MTLN, ZNF524, SDHAF1, EXOSC4, RPL28, OXLD1, JUND, RNF187, TFF3, CUTA, RABAC1, SIVA1, POLD2, GADD45GIP1, ANAPC11, BBLN, COMTD1, SELENOH, RCC1L, MRPS34, POP7, PFKL, TSTD1, MRPL55, FAU, POLR2I, TSR3, KLF16, MICOS13, RPS19BP1, TMEM250, TIMM13, SRM, COPS9, HSPBP1, METRN, CLDN3, NPDC1, ENDOG, BCAT2, CCDC85B, TMEM238, DOHH, CAVIN3, POLR2L, SMIM22, PDXK, RPS21, TMEM160, SACK1E, PTPRC, CFH, GPAA1, COA3, RPLP2, MRPL41, NR2F6, CHCHD5, ZNHIT2, C1orf122, REX1BD, METTL26, ATP5F1D, NDUFB11, ABI3BP, NICOL1, MBD3, H2AC20, PHLDA2, TIGD5, DPM3, C8orf82, COX8A, ISOC2, PTRHD1, AURKAIP1, WASHC4, CDC42EP5

Column: fgene-12-702072.nxml--Regulators
Caption: Associations between m6A regulators and prognoses of pancreatic cancerYTHDC2METTL14IGF2BP1RBM15RBM15BELAVL1YTHDC1ALKBH5FMR1CBLL1ZC3H13LRPPRCFTOWTAPYTHDF1KIAA1429METTL3YTHDF3YTHDF2HNRNPCHNRNPA2B1
Genes (21): YTHDC2, RBM15B, METTL14, METTL3, YTHDF1, VIRMA, HNRNPC, ZC3H13, WTAP, FTO, YTHDF2, ALKBH5, YTHDC1, LRPPRC, ELAVL1, CBLL1, RBM15, FMR1, YTHDF3, IGF2BP1, HNRNPA2B1
